Paper: PMC12081759
Source: Rummagene, which extracts columns of genes from supplementary tables. Genes are given as human symbols even where the study used another organism, and not in the table's order.

Column: 44321_2025_217_MOESM1_ESM.xlsx-Table_EV1-Unnamed_1
Genes (9): ACHE DDIT3 ESR1 NFKB1 NR3C1 PPARG RORC TDP1 THRB
